Paper: PMC11419970
Gene lists read by software from the paper's tables and supplementary files (Rummagene). Names were converted to human gene symbols, whatever the organism studied; row order is not kept.

Column: Table1.docx-0-Gen
Genes (32): UBR4 DSCAML1 GRM6 RALGAPA2 C1QTNF12 RIMS4 GGCX MROH1 ACSM2A PIK3CD ZNF646 TBCD CHRNG ZNF609 ARAP2 DIPK1C EP300 OSCAR ZSCAN20 SCP2 LRIG3 ZNF22 DMD DSPP COBLL1 SYNE1 SUCLG1 TTN ANKRD26 EWSR1 MND1 PCSK9
